Paper: PMC12263225
Source: Rummagene, which extracts columns of genes from supplementary tables. Genes are given as human symbols even where the study used another organism, and not in the table's order.

Column: crt-2024-1035_S1_Table.pdf-0-ACTB
Genes (35): CDKN3, CDC25A, CHEK1, CDC6, CENPF, CENPA, ASF1B, CENPM, CDC20, BUB1, CCNE2, CCNE1, CDCA8, AURKB, CIRBP, CEP55, CX3CR1, CCNA2, CCNB2, CMC2, CDCA3, BBOF1, CFAP69, CRIM1, CDK1, BUB1B, CENPE, CACNA1D, ASPM, CKS2, CCT5, CENPN, CDC45, APOBEC3B, BLM

Column: crt-2024-1035_S1_Table.pdf-0-CYBRD1
Genes (35): EXO1, DBF4, FANCI, KIF11, IFT46, DONSON, GAPDH, FEN1, KIF20A, JPT1, FOXM1, KIF15, GINS1, ERCC6L, KIF13B, GUSB, GTSE1, KIF14, DNMT3B, DTL, ECHDC2, E2F8, ESPL1, E2F1, DDX39A, FBXO5, EZH2, DLGAP5, HJURP, KIF23, PIMREG, KIF18B, HMMR, KIF18A, KIF2C

Column: crt-2024-1035_S1_Table.pdf-0-KIF4A
Genes (35): KIFC1, PDSS1, PTTG1, MCM6, RAD51AP1, NCAPG2, PLK4, RACGAP1, RAI2, MELK, LMNB1, MAD2L1, LMNB2, NCAPH, NEK2, KPNA2, LRRC59, DRC3, PBK, MYBL2, NUSAP1, LRIG1, RAD51, PRC1, PGR, OIP5, PLK1, MCM10, NCAPG, MCM2, MARCHF8, NUP93, PKMYT1, CENPU, NDC80

Column: crt-2024-1035_S1_Table.pdf-0-RFC4
Genes (35): STARD13, ERBB2, SETBP1, STIL, SHMT2, GRB7, TK1, SF3B3, TRIP13, TOP2A, AURKA, TFRC, UBE2S, TROAP, BIRC5, UBE2C, CD68, SYNC, CCNB1, TTK, SPAG5, SQLE, BAG1, TPX2, RPLP0, SPC25, BCL2, ESR1, STMN1, RRM2, SHCBP1, ZWINT, GSTM1, CTSV, TACC3

Column: crt-2024-1035_S1_Table.pdf-0-MKI67
Genes (30): THRAP3, ARMH3, TTLL11, DBR1, NRF1, DND1, PKNOX1, SLC7A5, TARDBP, PPP1R21, SLC4A1AP, WDR33, AFG1L, SLC25A12, FBXO42, CNOT4, SCUBE2, MRPL44, CIAO1, PPHLN1, GRK4, ETFBKMT, SENP8, HNRNPL, ZNF143, MMP11, HNRNPR, KDM8, HNRNPK, KHDRBS1
